Paper: PMC9013654 (part 2 of 10)
Source: Rummagene, which extracts columns of genes from supplementary tables. Genes are given as human symbols even where the study used another organism, and not in the table's order.

Column: mmc5.xlsx-5-gene
Caption: Supplementary data 5Datasets of 47 major cell types identified
Genes (742): ABHD17A, ABHD2, ABI3, ACTN1, ACTN4, ADAM8, ADD1, ADGRE5, ADGRG1, AGK, AIF1, AKNA, AKR1C3, AKT2, ALDH2, ALDOA, ALOX5, ALOX5AP, ANP32B, ANXA2, ANXA5, ANXA6, AOAH, AP1S2, APMAP, APOBEC3G, APOL6, APP, AQP3, AREG, ARHGAP9, ARHGEF1, ARID5A, ARIH2, ARL4C, ARPC1B, ARPC2, ARPC5L, ASAH1, ATP2B4, ATP8B4, AUTS2, B3GNT7, B4GALT1, BANF1, BCAS2, BCL11B, BCL2A1, BHLHE40, BIN2, BIRC3, BRD2, BSG, BST2, BTG1, BTG2, BTN3A2, BZW1, C12orf75, C19orf38, C1orf174, C1orf21, C5AR1, CALM1, CALR, CAMK4, CAPG, CBLB, CCDC69, CCL3, CCL4, CCL4L2, CCL5, CCND3, CCNH, CCNT1, CCR7, CD14, CD160, CD164, CD244, CD247, CD27, CD28, CD300A, CD302, CD36, CD37, CD38, CD3D, CD3E, CD3G, CD4, CD44, CD48, CD5, CD52, CD53, CD6, CD63, CD68, CD69, CD7, CD74, CD82, CD83, CD8A, CD8B, CDC42EP3, CDC42SE1, CDK17, CDK2AP2, CDKN1A, CEMIP2, CEP78, CFD, CFL1, CFLAR, CFP, CHCHD10, CHST12, CHST2, CIMAP1B, CIRBP, CLEC12A, CLEC2D, CLEC7A, CLIC3, CMC1, CMTM7, CNN2, COMMD5, CORO1B, COTL1, CPPED1, CPVL, CREM, CRTAP, CRY1, CSF3R, CSNK1D, CSRNP1, CST3, CST7, CSTA, CSTB, CTBP2, CTSA, CTSB, CTSC, CTSD, CTSH, CTSS, CTSW, CX3CR1, CXCR4, CXXC5, CYBA, CYBB, CYCS, CYRIB, DBI, DDIT4, DDOST, DDX39A, DENND2D, DERL1, DGKA, DHRS1, DHRS3, DHRS7, DIP2A, DNAJB1, DNAJB6, DNAJC1, DOK2, DRAP1, DSTN, DUSP1, DUSP2, DUSP6, EEF1A1, EEF1B2, EEF1G, EEF2, EFHD2, EIF2S3, EIF3E, EIF3G, EIF3H, EIF5A, EMD, ERP29, EVI2B, EVL, EZR, FAM177A1, FCER1G, FCGR3A, FCGRT, FCN1, FCRL6, FEZ1, FGFBP2, FGL2, FGR, FHL3, FKBP11, FKBP1A, FLNA, FLT3LG, FOS, FOSL2, FOXP1, FPR1, FTH1, FTL, FYB1, FYN, G6PD, GABARAP, GADD45B, GCA, GDI2, GFOD1, GK5, GLIPR2, GLUL, GNG2, GNLY, GNPTAB, GPR183, GPR65, GPX4, GRAP2, GRN, GSAP, GSN, GSTK1, GSTO1, GTF3C1, GUK1, GYPC, GZMA, GZMB, GZMH, GZMM, H2AC6, H3-3A, H3-3B, HAVCR2, HCK, HCST, HELZ, HIPK2, HLA-A, HLA-B, HLA-C, HLA-DMA, HLA-DMB, HLA-DPA1, HLA-DPB1, HLA-DQA1, HLA-DQB1, HLA-DRA, HLA-DRB1, HLA-DRB5, HLA-E, HLA-F, HMGN3, HMOX2, HNRNPL, HOPX, HSH2D, HSPA1A, HSPA5, HSPE1, ID2, IDI1, IER2, IER5, IFI30, IFITM1, IFITM2, IFITM3, IFNG, IFNGR1, IFNGR2, IGF2R, IGFBP7, IGSF6, IL18R1, IL18RAP, IL2RB, IL2RG, IL32, IL6ST, IL7R, INPP4B, INPP5D, IQGAP1, IRF1, ITGAL, ITGAM, ITGB2, ITGB7, ITM2B, ITPRIP, JAK1, JAML, JAZF1, JMJD6, JUN, JUNB, JUND, KCNA3, KCNAB2, KIR2DL1, KIR2DL3, KIR2DL4, KIR3DL1, KIR3DL2, KLHDC4, KLRB1, KLRC1, KLRC3, KLRD1, KLRF1, KMT2E, KRT86, LAIR1, LAIR2, LASP1, LAT2, LCP1, LDHB, LEF1, LGALS1, LGALS2, LGALS3, LGALS9B, LGALS9C, LILRA5, LILRB2, LIMS1, LITAF, LMNB1, LPCAT1, LRP10, LST1, LTA4H, LTB, LY6E, LY86, LYZ, MACF1, MAFB, MAFF, MAL, MAP1LC3B, MAP3K8, MAPK1, MAPRE2, MARCHF1, MATK, MAX, MBP, MCTP2, MCUB, MEF2C, METRNL, MFSD1, MIB2, MLC1, MLLT6, MNDA, MPEG1, MPP1, MRPL10, MS4A6A, MS4A7, MSN, MT-ND2, MVD, MYBL1, MYO1F, MYOM2, NACA, NAIP, NAMPT, NAP1L1, NAPA, NCALD, NCAM1, NCF1, NCF2, NCF4, NCOA4, NCOR2, NCR1, NCR3, NDFIP1, NDUFB2, NDUFB7, NDUFV1, NELL2, NFATC2, NFKB2, NFKBIA, NFKBIB, NFKBIZ, NHERF1, NICOL1, NINJ1, NKG7, NMUR1, NOSIP, NPC2, NPM1, NR4A2, NRGN, NT5C, OAZ1, OPTN, OSBPL5, OSTF1, P4HB, PABPC1, PAG1, PAXX, PDE4B, PDE4D, PDIA3, PECAM1, PELI1, PFN1, PGD, PGRMC1, PHF20, PHLDA1, PIGT, PIK3R1, PILRA, PILRB, PITPNC1, PKM, PLAAT3, PLAAT4, PLAC8, PLAUR, PLBD1, PLCG2, PLEKHF1, PLEKHG3, PLK3, PLP2, PMAIP1, POLR2G, POLR2L, POLR3GL, POU2F2, PPA1, PPBP, PPIB, PPP1CA, PPP1R15A, PPP1R18, PPT1, PRAM1, PRDX1, PRDX3, PRDX5, PRF1, PRKCH, PRSS23, PSAP, PSMB10, PSME1, PSTPIP1, PTGDR, PTGDS, PTGER4, PTPN12, PTPN4, PTPN7, PTPRCAP, PXN, PYCARD, PYHIN1, R3HDM4, RAB29, RAB31, RAB5IF, RAC2, RACK1, RALY, RAMP1, RAP1GAP2, RASA3, RASSF1, RASSF4, RASSF5, RBKS, RBM38, RBM39, RBM8A, RCAN3, REL, RELB, RFTN1, RGS1, RGS10, RGS3, RHOB, RHOBTB3, RHOC, RHOF, RILPL2, RIN3, RMDN3, RNASET2, RNF115, RNF125, RNF130, RNF166, RNF213, RPA2, RPL10, RPL10A, RPL11, RPL12, RPL13, RPL13A, RPL14, RPL18, RPL18A, RPL19, RPL22, RPL23, RPL28, RPL29, RPL30, RPL32, RPL34, RPL35A, RPL36, RPL36A, RPL38, RPL39, RPL4, RPL5, RPL7, RPL8, RPL9, RPLP0, RPLP1, RPLP2, RPS10, RPS11, RPS12, RPS13, RPS14, RPS15, RPS15A, RPS16, RPS18, RPS19BP1, RPS2, RPS20, RPS21, RPS23, RPS25, RPS28, RPS3A, RPS4X, RPS5, RPS6, RPS8, RPS9, RPSA, RSL1D1, RSRP1, RUNX3, S100A10, S100A11, S100A12, S100A4, S100A6, S100A8, S100A9, S1PR5, SAMD3, SAMHD1, SASH3, SAT1, SCLT1, SDCBP, SDF4, SELENOK, SELPLG, SEPTIN7, SERINC5, SERP1, SERPINA1, SERTAD1, SERTAD3, SESN3, SGK1, SH2D1B, SH2D2A, SH3BP1, SHFL, SIGIRR, SIGLEC7, SIPA1, SIRT2, SKAP1, SKIL, SLA, SLA2, SLC11A1, SLC15A4, SLC25A37, SLC25A6, SLC38A1, SLC44A2, SLC7A7, SNRPB, SNX2, SOCS3, SOD2, SORL1, SPI1, SPINT2, SPN, SPON2, SPSB3, SQSTM1, SRGN, SRSF2, SRSF5, SRSF7, ST3GAL4, STARD3NL, STAT4, STK10, STK17A, STK26, STOM, STX11, STX8, STXBP2, SULT1A1, SUN2, SYAP1, SYNE1, SYNE2, SYNGR1, SYNGR2, SYTL1, SYTL2, SYTL3, TAGLN2, TALDO1, TAMALIN, TAPBP, TBC1D10C, TBX21, TC2N, TCF25, TCF7, TENT4B, TENT5C, TES, TFDP2, TGFB1, TGFBI, TGFBR3, THEMIS, TIGIT, TIMP1, TINF2, TIPARP, TKT, TLE1, TMED9, TMEM109, TMEM123, TMEM14C, TMEM154, TMEM176B, TMIGD2, TNFAIP2, TNFAIP3, TNFSF13B, TOB1, TOX, TPST2, TPT1, TRABD2A, TRAT1, TSC22D3, TSEN54, TSPAN32, TSPO, TSPOAP1, TSPYL2, TTC38, TUBA1C, TXK, TYMP, TYROBP, UBB, UBE2F, UBXN11, UTRN, VCAN, VIM, VIPR2, VPS37B, VSIR, WARS1, WDR74, WIPF1, XBP1, XCL1, XCL2, YARS1, YES1, YME1L1, ZAP70, ZBP1, ZBTB1, ZBTB16, ZC3H12A, ZFP36, ZFP36L1, ZFP36L2, ZMAT4, ZNF331, ZNF385A, ZNF600

Column: mmc5.xlsx-6-gene
Caption: Supplementary data 5Datasets of 47 major cell types identified
Genes (1013): A1BG, ABI3, ABLIM1, ACAP1, ACAP2, ACTB, ACTG1, ACTN1, ACTN4, ACTR2, ACTR3, ADAM8, ADGRE5, ADGRG1, ADI1, ADIPOR1, ADRM1, AGTPBP1, AGTRAP, AHNAK, AIF1, AKAP13, AKIRIN2, ALDH2, ALDOA, ALKBH7, ALOX5, ALOX5AP, ANO6, ANP32B, ANXA1, ANXA2, ANXA4, ANXA5, ANXA6, AOAH, AP1S2, AP2M1, AP2S1, APBA2, APLP2, APMAP, APOBEC3C, APOBEC3G, ARAP2, ARF1, ARF4, ARF5, ARF6, ARHGDIA, ARID5B, ARL4C, ARL5A, ARL6IP1, ARL6IP5, ARMH1, ARPC1B, ARPC2, ARPC3, ARPC4, ARPC5, ARPC5L, ARRB2, ASAH1, ATF7IP2, ATG16L2, ATG3, ATM, ATOX1, ATP1B3, ATP2B1, ATP2B4, ATP5MF, ATP6AP2, ATP6V0B, ATP6V0C, ATP6V0D1, ATP6V0E1, ATP6V0E2, ATP6V1F, B2M, B4GALT1, BACH1, BACH2, BCAP31, BCL11B, BCL2A1, BEST1, BHLHE40, BID, BIN2, BLVRA, BLVRB, BNIP2, BNIP3L, BRD2, BRK1, BSG, BST2, BTF3, BTG2, BUD31, C12orf57, C12orf75, C19orf38, C1orf162, C1orf21, C5AR1, CALHM6, CALM1, CALM2, CALR, CAMK4, CANX, CAP1, CAPG, CAPN1, CAPN2, CAPNS1, CAPZA1, CAPZA2, CAPZB, CARD16, CARD19, CARS1, CASP1, CASP4, CAST, CCDC12, CCL3, CCL4, CCL5, CCNH, CCR7, CD14, CD151, CD164, CD244, CD247, CD248, CD27, CD300A, CD302, CD36, CD37, CD3D, CD3E, CD4, CD47, CD48, CD52, CD53, CD58, CD63, CD68, CD69, CD7, CD74, CD79A, CD79B, CD82, CD83, CD8A, CD8B, CD99, CDC42, CDC42EP3, CDK2AP2, CDKN1A, CDKN2D, CEBPB, CEBPD, CEMIP2, CEP78, CFD, CFL1, CFLAR, CFP, CHCHD2, CHMP2A, CHST12, CIMAP1B, CKLF, CLEC11A, CLEC12A, CLEC2B, CLEC7A, CLIC1, CLIC3, CLTA, CMC1, CMIP, CMTM6, CNPPD1, CNPY3, COMMD6, COPE, COTL1, COX17, COX4I1, COX5A, COX5B, COX6A1, COX7B, COX7C, COX8A, CPPED1, CPVL, CREM, CRIP1, CRTAP, CSF3R, CSK, CSRNP1, CST3, CST7, CSTA, CSTB, CTSA, CTSB, CTSC, CTSD, CTSH, CTSS, CTSW, CTSZ, CX3CR1, CXCR4, CYB5R3, CYBA, CYBB, CYCS, CYRIB, DAZAP2, DBI, DDIT3, DDIT4, DDX21, DDX5, DEK, DENND10, DENND3, DERL1, DGKA, DHRS7, DIAPH1, DNAJA1, DNAJB6, DNAJC1, DOK2, DSTN, DUSP1, DUSP2, DUSP6, DYNLL1, DYNLT1, EEF1A1, EEF1B2, EEF1D, EEF1G, EEF2, EEIG1, EFHD2, EID1, EIF1, EIF2S3, EIF3A, EIF3E, EIF3H, EIF3L, EIF4A1, EIF4B, EIF4E2, EIF4G2, ELOB, ELOVL1, ELOVL5, EMC3, EMC7, EMP3, ENY2, EPHX2, EPS15, ERN1, ERP44, ETFA, EVI2B, EZR, FBL, FBXL5, FBXW5, FCER1G, FCGR3A, FCGRT, FCMR, FCN1, FCRL6, FERMT3, FGFBP2, FGL2, FGR, FKBP1A, FLNA, FLT3LG, FMNL1, FOS, FOSL2, FOXP1, FPR1, FTH1, FTL, FYN, G6PD, GABARAP, GABARAPL1, GADD45B, GAPDH, GBP5, GCA, GDI2, GIMAP1, GIMAP7, GK5, GLIPR1, GLIPR2, GLRX, GLTP, GLUL, GNAI2, GNAI3, GNB2, GNG2, GNG5, GNLY, GNPTAB, GPR183, GPR65, GRB2, GRINA, GRN, GSTO1, GSTP1, GUK1, GYG1, GYPC, GZMA, GZMB, GZMH, GZMK, H1-4, H2AC19, H2AC6, H2AZ1, H3-3A, H3-3B, HACD4, HCK, HCLS1, HCST, HERPUD1, HEXB, HIF1A, HINT1, HLA-A, HLA-B, HLA-C, HLA-DMA, HLA-DMB, HLA-DPA1, HLA-DPB1, HLA-DQA1, HLA-DQB1, HLA-DRA, HLA-DRB1, HLA-DRB5, HLA-E, HM13, HMGB1, HMGB2, HNRNPA1, HOPX, HSBP1, HSH2D, HSP90AA1, HSP90AB1, HSP90B1, HSPA1A, HSPA5, HSPB1, HVCN1, ID2, IDH2, IDI1, IDS, IER2, IER3, IFI16, IFI30, IFITM2, IFITM3, IFNGR1, IFNGR2, IGFBP7, IGSF6, IL10RA, IL2RB, IL2RG, IL7R, ILK, IMPDH1, IMPDH2, INPP5D, INSIG1, IQGAP1, IQGAP2, IRF1, IRF8, ITGA4, ITGA6, ITGAL, ITGAM, ITGAX, ITGB1, ITGB2, ITGB7, ITK, ITM2B, IVNS1ABP, JAZF1, JMJD6, JPT1, JUN, JUNB, JUND, KLF10, KLF3, KLF6, KLRB1, KLRC3, KLRD1, KLRF1, KLRG1, LAIR2, LAMTOR1, LAMTOR2, LAMTOR4, LAMTOR5, LAP3, LAPTM4A, LASP1, LAT2, LCP1, LDHA, LDHB, LDLRAP1, LEF1, LEPROTL1, LGALS1, LGALS2, LGALS3, LGALS9, LILRA5, LILRB1, LILRB2, LIMS1, LITAF, LMAN2, LPP, LRRFIP1, LRRN3, LSP1, LST1, LTB, LY6E, LY86, LYAR, LYN, LYST, LYZ, M6PR, MACF1, MACROH2A1, MAFB, MAL, MAML2, MAP1LC3B, MAP2K3, MAP3K1, MAP3K8, MAPK1, MAPK1IP1L, MARCHF1, MATK, MAX, MBP, MCL1, MCTP2, MCUB, MEF2C, METRNL, MFSD1, MGAT1, MGAT4A, MGST3, MIDN, MIEN1, MIS18BP1, MNDA, MOB1A, MPEG1, MPP1, MRPL10, MS4A6A, MS4A7, MSN, MT-CO1, MT-CYB, MT-ND3, MT-ND4L, MTPN, MTSS1, MXD1, MYADM, MYC, MYD88, MYDGF, MYH9, MYL12A, MYL12B, MYL6, MYO1F, MYO1G, MYOM2, NAA16, NAA38, NAA50, NACA, NAMPT, NAPA, NCF1, NCF2, NCF4, NCKAP1L, NCOA4, NCR3, NDFIP1, NDUFA6, NDUFB10, NDUFB2, NDUFB7, NELL2, NFATC2, NFKBIA, NFKBIZ, NHERF1, NIBAN1, NICOL1, NINJ1, NKG7, NOP10, NOP53, NOSIP, NOTCH2, NPC2, NPM1, NR3C1, NR4A1, NR4A2, NRGN, NRROS, NSA2, NT5C3A, NT5E, NUCB1, NUCB2, OAZ1, OCIAD2, OPTN, ORMDL3, OS9, OSTF1, OXNAD1, P4HB, PABPC1, PASK, PCBP1, PCED1B, PDE3B, PDE4B, PDE4D, PDIA3, PDIA6, PDK1, PFN1, PGAM1, PGD, PGLS, PGRMC1, PIK3AP1, PIK3IP1, PIK3R1, PILRA, PIM2, PIM3, PKM, PLAAT3, PLAC8, PLAUR, PLBD1, PLCG1, PLEK, PLEKHA2, PLSCR1, PMAIP1, POMP, POU2F2, PPA1, PPBP, PPIB, PPIF, PPP1CA, PPP1R15A, PPP1R18, PPP1R2, PPP2R5C, PPP4C, PPT1, PRAM1, PRDM1, PRDX1, PRDX3, PRDX5, PRELID1, PREX1, PRF1, PRKAR1A, PRKCB, PRMT2, PRMT2IP, PRNP, PRR13, PRSS23, PSAP, PSMA4, PSMA6, PSMA7, PSMB10, PSMB2, PSMB3, PSMB6, PSMB9, PSMD8, PSME1, PSME2, PTGER2, PTP4A2, PTPN12, PTPN18, PTPN6, PTPN7, PTPRC, PTPRE, PXN, PYCARD, PYHIN1, RAB10, RAB11A, RAB11FIP1, RAB1B, RAB27A, RAB29, RAB31, RAB37, RAB5C, RAB5IF, RAB7A, RAB8A, RAB8B, RABGAP1L, RAC1, RACK1, RALY, RAP1B, RAP1GAP2, RAP2B, RASSF1, RASSF4, RBL2, RBM8A, RBX1, RCAN3, REEP5, REL, RELB, RGS1, RGS10, RGS19, RGS2, RHOA, RHOB, RHOC, RHOG, RHOH, RIC3, RILPL2, RIOK3, RNASEK, RNASET2, RNF11, RNF130, RNF149, RNF166, RNF181, RNF19A, RNF7, RNH1, RPL10, RPL10A, RPL11, RPL12, RPL13, RPL13A, RPL14, RPL15, RPL17, RPL18, RPL18A, RPL19, RPL21, RPL22, RPL23, RPL23A, RPL24, RPL26, RPL27, RPL27A, RPL28, RPL29, RPL3, RPL30, RPL31, RPL32, RPL34, RPL35, RPL35A, RPL36, RPL36A, RPL37, RPL37A, RPL38, RPL39, RPL4, RPL41, RPL5, RPL6, RPL7, RPL7A, RPL8, RPL9, RPLP0, RPLP1, RPLP2, RPN1, RPS10, RPS11, RPS12, RPS13, RPS14, RPS15, RPS15A, RPS16, RPS17, RPS18, RPS19, RPS2, RPS20, RPS21, RPS23, RPS24, RPS25, RPS27, RPS27A, RPS28, RPS29, RPS3, RPS3A, RPS4X, RPS4Y1, RPS5, RPS6, RPS6KA1, RPS7, RPS8, RPS9, RPSA, RSL1D1, RSU1, RTN3, RTN4, RUNX2, RUNX3, S100A10, S100A11, S100A12, S100A4, S100A6, S100A8, S100A9, S100B, S1PR5, SAMD3, SAMSN1, SARAF, SASH3, SAT1, SATB1, SCAND1, SCML4, SCP2, SCPEP1, SDCBP, SDF4, SEC11A, SEC11C, SEC61B, SEC61G, SELENOK, SELENOS, SELENOT, SELL, SELPLG, SEPTIN6, SEPTIN7, SERF2, SERINC5, SERPINA1, SERPINB1, SERTAD1, SERTAD3, SF3B5, SFT2D1, SFXN1, SGK1, SH2D2A, SH3BGRL, SH3BGRL3, SH3BP2, SH3BP5, SH3GLB1, SH3KBP1, SH3YL1, SHKBP1, SIRPG, SKAP2, SKIL, SLA, SLA2, SLC11A1, SLC2A3, SLC66A3, SLC75A1, SLC7A7, SMDT1, SNAP23, SNRPB, SNRPD2, SNRPN, SNX10, SNX2, SNX3, SOCS3, SOD2, SP140, SPCS2, SPCS3, SPI1, SPN, SPON2, SQSTM1, SRA1, SRGN, SRPK2, SRSF2, SRSF7, ST13, STK10, STMP1, STOM, STX11, STX7, STXBP2, SUB1, SUPT4H1, SYK, SYNE1, SYNE2, SYNGR2, SYTL3, TAGLN2, TALDO1, TANK, TBCB, TBXAS1, TCF25, TCF7, TCIRG1, TENT5C, TESC, TESPA1, TGFB1, TGFBI, TGFBR2, TGFBR3, THEM4, THEMIS, THEMIS2, TIMP1, TKT, TLN1, TM9SF2, TMBIM1, TMBIM4, TMBIM6, TMED2, TMED5, TMED9, TMEM123, TMEM176B, TMEM204, TMEM50A, TMEM59, TMEM9B, TMIGD2, TMSB4X, TMX4, TNFAIP2, TNFAIP3, TNFRSF1B, TNFSF13B, TOB1, TOMM7, TPI1, TPM3, TPM4, TPP1, TPST2, TPT1, TRABD2A, TRAPPC1, TRAPPC5, TSPO, TTC3, TTC38, TTN, TUBA1A, TUBA1B, TUBA1C, TUBA4A, TUBB4B, TXK, TXN, TXNIP, TYMP, TYROBP, UBA52, UBB, UBC, UBE2A, UBE2D1, UBE2E3, UBE2F, UBE2J1, UBE2L3, UBE2L6, UBL5, UQCRB, UQCRC1, UTRN, UXT, VAMP8, VASP, VCAN, VCL, VCP, VDAC1, VIM, VMP1, VOPP1, VPS37B, VSIR, WARS1, WAS, WBP2, WDR1, WDR83OS, WIPF1, WSB1, XBP1, YPEL5, YWHAB, YWHAE, YWHAQ, YWHAZ, ZBP1, ZBTB38, ZC3H12A, ZEB2, ZFAND5, ZFP36, ZNF101, ZNF106, ZNF385A, ZYX

Column: mmc5.xlsx-7-gene
Caption: Supplementary data 5Datasets of 47 major cell types identified
Genes (645): ABI3, ACTB, ACTN4, ACTR2, ADAM8, ADGRE5, ADGRG1, ADIPOR1, AGTPBP1, AGTRAP, AHNAK, AIF1, AKNA, ALDH2, ALDOA, ALOX5, ALOX5AP, ANXA2, ANXA4, ANXA5, AOAH, AP1S2, AP2S1, AP3M2, APLP2, APMAP, APOBEC3G, AQP3, ARHGAP15, ARID5B, ARPC1B, ARPC2, ARPC3, ARPC5, ARPC5L, ARRB2, ASAH1, ATP6V0B, ATP6V0C, ATP6V0D1, ATP6V1F, BCL11B, BCL2A1, BHLHE40, BID, BIRC3, BLVRB, BRD2, BRK1, BSG, BST2, BZW1, C12orf57, C12orf75, C19orf38, C1orf162, C1orf21, C5AR1, CALHM6, CALR, CAMK4, CAP1, CAPG, CAPZA2, CARD16, CASP1, CAST, CCL3, CCL4, CCL5, CCR7, CD14, CD151, CD2, CD244, CD247, CD27, CD28, CD300A, CD302, CD36, CD3D, CD3E, CD4, CD40LG, CD48, CD5, CD53, CD6, CD63, CD68, CD74, CD79B, CD83, CD8A, CD8B, CD99, CDC25B, CDC42EP3, CDK2AP2, CDKN1A, CDKN1B, CDKN2D, CEBPB, CEBPD, CEP78, CFD, CFL1, CFP, CHST12, CIMAP1B, CLDND1, CLEC12A, CLEC7A, CLIC1, CLIC3, CMC1, CMIP, CMTM6, CNPY3, CORO1B, COTL1, CPPED1, CPVL, CRIP2, CSF3R, CST3, CST7, CSTA, CTSA, CTSC, CTSD, CTSH, CTSS, CTSW, CTSZ, CX3CR1, CYBA, CYBB, CYLD, CYRIB, DBI, DENND3, DGKA, DHRS7, DIAPH1, DNAJB6, DNAJC1, DOK2, DUSP1, DUSP2, DUSP6, DYNLL1, EEF1A1, EEF1B2, EEF1G, EEF2, EEIG1, EFHD2, EIF3E, EIF4A1, EIF4EBP1, ELOB, EMP3, ETS1, FCER1G, FCGR3A, FCGRT, FCMR, FCN1, FCRL6, FERMT3, FGFBP2, FGL2, FGR, FKBP1A, FLNA, FLT3LG, FMNL1, FOS, FOSL2, FOXP1, FPR1, FTH1, FTL, FXYD5, FYB1, G6PD, GABARAP, GABARAPL1, GADD45B, GAPDH, GATA3, GCA, GDI2, GIMAP7, GK5, GLIPR1, GLIPR2, GLRX, GLUL, GNAI2, GNG2, GNG5, GNLY, GNPTAB, GPR183, GPR65, GRB2, GRINA, GRN, GSAP, GSTK1, GSTO1, GSTP1, GZMA, GZMB, GZMH, GZMK, GZMM, H1-4, H2AC19, H2AC6, H3-3A, HCK, HCST, HERPUD1, HINT1, HIVEP2, HLA-B, HLA-C, HLA-DMA, HLA-DMB, HLA-DPA1, HLA-DPB1, HLA-DQA1, HLA-DQB1, HLA-DRA, HLA-DRB1, HLA-DRB5, HOPX, HSBP1, HSH2D, HSP90B1, HSPA1A, HSPA5, HSPB1, HVCN1, ICOS, ID2, IER2, IER3, IFI30, IFITM2, IFITM3, IFNGR1, IFNGR2, IGFBP7, IGSF6, IL2RB, IL6R, IL7R, ILK, INPP4B, INSIG1, IQGAP1, IRF1, IRF8, ITGAL, ITGAM, ITGAX, ITGB2, ITK, ITM2A, JAML, JAZF1, JUNB, KCNA3, KLF10, KLF6, KLRC3, KLRD1, KLRF1, KLRG1, LAIR1, LAIR2, LAMTOR1, LAPTM4A, LAT2, LCP1, LDHB, LEF1, LEPROTL1, LGALS1, LGALS2, LGALS3, LGALS9, LILRA5, LILRB1, LILRB2, LIME1, LITAF, LSP1, LST1, LTA4H, LTB, LY86, LYAR, LYN, LYST, LYZ, MAFB, MAL, MAP1LC3B, MAP2K3, MAP3K8, MARCHF1, MATK, MAX, MCL1, MCTP2, MCUB, MEF2C, METRNL, MFSD1, MGAT1, MGAT4A, MIDN, MNDA, MOB1A, MPEG1, MPP1, MS4A6A, MS4A7, MSN, MT-CO1, MT-ND2, MT-ND4, MTPN, MXD1, MYADM, MYD88, MYL6, MYO1F, MYO1G, MYOM2, NAIP, NAMPT, NCF1, NCF2, NCOA4, NCOR2, NCR3, NDFIP1, NDUFB2, NDUFB7, NECAP2, NFKBIA, NHERF1, NINJ1, NKG7, NOP10, NOP53, NOSIP, NPC2, NPM1, NR4A1, NRGN, NUP214, OAZ1, OCIAD2, OSTF1, OXNAD1, PABPC1, PAG1, PASK, PAXX, PBXIP1, PCBP1, PEBP1, PECAM1, PFN1, PGAM1, PGD, PGRMC1, PIK3AP1, PIK3IP1, PILRA, PIM2, PLAAT3, PLAUR, PLBD1, PLEK, PLSCR3, PMAIP1, POMP, PPBP, PPIB, PPIF, PPP1CA, PPP1R15A, PPP1R18, PPP1R2, PRDX2, PRDX5, PRELID1, PRF1, PRKAR1A, PRKCB, PRMT2IP, PRSS23, PSAP, PSMB10, PSMB3, PSMB9, PSME2, PTP4A2, PTPN12, PTPN18, PTPN6, PTPRE, PYCARD, RAB11A, RAB1B, RAB24, RAB27A, RAB31, RAB37, RAB5C, RAB5IF, RAB8A, RAC1, RACK1, RAP1B, RASSF1, RASSF4, RCAN3, REEP5, REL, RGS19, RGS2, RHOA, RHOB, RHOC, RHOH, RIN3, RIOK3, RNASEK, RNF130, RPL10, RPL10A, RPL11, RPL12, RPL13, RPL13A, RPL14, RPL17, RPL18, RPL18A, RPL19, RPL21, RPL22, RPL23, RPL23A, RPL24, RPL27, RPL27A, RPL28, RPL29, RPL3, RPL30, RPL31, RPL32, RPL34, RPL35, RPL35A, RPL36, RPL36A, RPL37, RPL37A, RPL38, RPL39, RPL4, RPL41, RPL5, RPL6, RPL7, RPL8, RPL9, RPLP0, RPLP1, RPLP2, RPS10, RPS12, RPS13, RPS14, RPS15, RPS15A, RPS16, RPS18, RPS2, RPS20, RPS21, RPS23, RPS25, RPS27, RPS27A, RPS28, RPS29, RPS3, RPS3A, RPS4X, RPS5, RPS6, RPS7, RPS8, RPSA, RTN3, RUNX3, S100A10, S100A11, S100A12, S100A4, S100A6, S100A8, S100A9, S1PR1, S1PR5, SAMD3, SARAF, SASH3, SAT1, SCPEP1, SEC11A, SELENOM, SELL, SERF2, SERINC5, SERPINA1, SERPINB1, SERTAD1, SERTAD3, SESN3, SFXN1, SGK1, SH2D2A, SH3BGRL, SH3BGRL3, SH3BP2, SH3YL1, SIRPG, SKAP2, SLA2, SLC11A1, SLC25A37, SLC25A5, SLC7A7, SNAP23, SNX10, SNX2, SNX3, SOD1, SPI1, SPN, SPOCK2, SPON2, SQSTM1, SRGN, STOM, STX11, STX7, STXBP2, SUSD3, SYK, SYNE1, SYNGR1, SYNGR2, SYTL3, TAGLN2, TALDO1, TBXAS1, TC2N, TCF25, TCF7, TCIRG1, TESC, TESPA1, TGFB1, TGFBI, TGFBR3, THEM4, THEMIS2, TIMP1, TKT, TLE5, TLN1, TMEM123, TMEM176B, TMEM50A, TNFAIP2, TNFAIP8, TNFRSF1B, TNFSF13B, TNFSF8, TOMM7, TPI1, TPM3, TPM4, TPP1, TPR, TPST2, TPT1, TRABD2A, TRADD, TRAPPC1, TRAT1, TSEN54, TSHZ2, TSPO, TTC38, TTC39C, TUBA1B, TUBA1C, TXN, TXNIP, TYMP, TYROBP, UBB, UBE2J1, VAMP8, VASP, VCAN, VCL, VPS37B, VSIR, WARS1, WDR1, WDR83OS, YWHAQ, ZEB2, ZFP36, ZFP36L1, ZFP36L2, ZNF385A, ZYX

Column: mmc5.xlsx-8-gene
Caption: Supplementary data 5Datasets of 47 major cell types identified
Genes (417): ACTN1, ACTN4, ADGRG1, AIF1, AKNA, ALDH2, ALOX5, ANXA5, ANXA6, AP1S2, APLP2, APMAP, APOBEC3G, APP, AQP3, ARL4C, ARPC5L, ASAH1, ATP2B1, ATP2B4, ATP8A1, B2M, BACH1, BACH2, BCL2A1, BIRC3, BTG2, BTN3A2, BUB3, C12orf75, C19orf38, C1orf162, C1orf21, C5AR1, CALHM6, CALM1, CALR, CAMK4, CAPG, CAPN2, CBLB, CCL3, CCL3L1, CCL4, CCL5, CCNH, CCR7, CD14, CD160, CD2, CD27, CD28, CD302, CD36, CD3D, CD3E, CD3G, CD4, CD52, CD55, CD6, CD68, CD74, CD79B, CD82, CD83, CD8A, CD8B, CD99, CDK2AP2, CDKN1A, CEBPD, CEMIP2, CEP78, CFD, CFL1, CFP, CHST12, CIMAP1B, CLEC12A, CLEC2B, CLEC2D, CLEC7A, CMC1, COTL1, CPPED1, CPVL, CREG1, CRTAP, CSF3R, CST3, CST7, CSTA, CTSA, CTSB, CTSC, CTSH, CTSS, CTSW, CTSZ, CXCR4, CYBB, CYFIP2, DIP2A, DNAJB1, DNAJC1, DUSP1, DUSP2, DUSP6, EFHD2, EIF3E, ENC1, EOMES, EVI2B, FCER1G, FCGRT, FCN1, FCRL3, FCRL6, FGFBP2, FGL2, FKBP1A, FLNA, FOS, FOXP1, FPR1, FTH1, FTL, FXYD5, FYN, GABARAP, GABARAPL1, GBP5, GCA, GDI2, GLRX, GLUL, GNG2, GPR183, GPX4, GRINA, GRN, GSTO1, GUK1, GZMA, GZMB, GZMH, GZMM, H2AC6, H3-3A, HCK, HCST, HIF1A, HLA-A, HLA-B, HLA-C, HLA-DMA, HLA-DMB, HLA-DPA1, HLA-DQB1, HLA-DRA, HLA-DRB1, HLA-F, HOPX, HSP90AA1, HSPA1A, HSPA1B, HSPE1, HVCN1, IDH2, IDS, IER2, IER3, IFI30, IFITM1, IFITM3, IFNGR2, IGFBP7, IGSF6, IKZF3, IL2RG, IL32, IL6ST, IL7R, IRF8, ITGA4, ITGAL, ITGAX, ITGB2, ITGB7, ITM2A, ITM2B, JAKMIP1, JAML, JUNB, KDM6B, KLRB1, KLRD1, KLRG1, LAG3, LAIR2, LAT, LAT2, LBH, LCK, LDHB, LEF1, LGALS2, LGALS3, LGALS9, LILRA5, LILRB2, LIME1, LIMS1, LITAF, LST1, LTA4H, LTB, LY86, LYAR, LYN, LYZ, MACF1, MAFB, MAL, MAP3K1, MARCHF1, MATK, MCOLN2, MED15, MEF2C, MFSD1, MNDA, MPEG1, MPP1, MRPL10, MS4A6A, MS4A7, MT-ND2, MTFP1, MXD1, MYL12B, MYO1G, MYOM2, NAMPT, NAP1L1, NCF1, NCF2, NCF4, NCOA4, NCOR2, NELL2, NFATC2, NFKBIA, NFKBIZ, NHERF1, NINJ1, NKG7, NOSIP, NPC2, NR4A1, NRGN, OAZ1, OPTN, P2RY8, PABPC1, PARP8, PATL2, PAXX, PELI1, PFN1, PGD, PGRMC1, PIK3IP1, PIK3R1, PILRA, PIM2, PKM, PLAAT4, PLAUR, PLBD1, PLEKHF1, PLP2, POFUT4, POU2F2, PPBP, PPDPF, PPIF, PPP1CA, PPP1R18, PPP2R2B, PPP2R5C, PPP3CC, PPT1, PRF1, PRKCH, PSAP, PTPN7, PTPRC, PTPRCAP, PYHIN1, R3HDM4, RAB27A, RAB29, RAB31, RASSF1, RCAN3, RGS10, RGS2, RNASET2, RNF130, RNF166, RNF167, RNF213, RPL22, RPL7, RPS13, RPS8, RSL1D1, RUNX3, S100A11, S100A12, S100A6, S100A8, S100A9, S1PR5, SAMD3, SAMHD1, SASH3, SAT1, SATB1, SCPEP1, SDCBP, SELL, SEPTIN7, SERINC5, SERP1, SERPINA1, SERPINB1, SERTAD1, SERTAD3, SGK1, SH2D1A, SH2D2A, SH3BGRL3, SHISA5, SIGIRR, SIT1, SKAP1, SLA2, SLAMF7, SLC11A1, SLC25A37, SLC7A7, SNX2, SOCS3, SOD2, SPI1, SPINT2, SPN, SRSF7, STAT4, STX11, STXBP2, SULT1A1, SUN2, SYK, SYNE1, SYNE2, SYPL1, SYTL3, TAGLN2, TALDO1, TBC1D10C, TBX21, TBXAS1, TCF7, TENT5C, TGFBI, TGFBR3, THEMIS, THEMIS2, TIGIT, TIMP1, TKT, TMEM123, TMEM14C, TMEM176B, TNFAIP2, TNFSF13B, TPM4, TPST2, TPT1, TRABD2A, TSC22D3, TSEN54, TSPO, TTC16, TTC38, TXK, TYMP, TYROBP, UBB, UBC, VAMP2, VCAN, VIM, VSIR, WARS1, WIPF1, XCL2, YWHAQ, ZAP70, ZBTB38, ZEB2, ZFP36L1, ZNF385A

Column: mmc5.xlsx-9-gene
Caption: Supplementary data 5Datasets of 47 major cell types identified
Genes (1174): AAK1, ABHD14B, ABLIM1, ABT1, ACAP1, ACAP2, ACSL1, ACTB, ADA2, ADAP2, ADD3, ADGRE2, ADGRG1, ADI1, ADISSP, AGTRAP, AHR, AIF1, AIP, AKNA, AKR1A1, ALDH1A1, ALDH2, ALDOA, ALOX5, ANAPC11, ANKRD12, ANPEP, ANXA1, ANXA2, ANXA2R, ANXA5, ANXA6, AP1S2, AP2S1, APLP2, APMAP, APOBEC3A, APOBEC3G, AQP3, AQP9, ARAP2, ARF5, ARGLU1, ARHGAP15, ARHGAP25, ARHGDIB, ARHGEF1, ARHGEF3, ARHGEF40, ARID4B, ARID5B, ARL4C, ARPC1B, ARPC3, ARPC5, ARPC5L, ARRB2, ASAH1, ASGR1, ASGR2, ATF3, ATF7IP, ATF7IP2, ATG3, ATM, ATOX1, ATP2A3, ATP2B1, ATP2B4, ATP5F1C, ATP5F1E, ATP5MC2, ATP5MC3, ATP5ME, ATP5MF, ATP5MJ, ATP5PB, ATP5PD, ATP6AP2, ATP6V0B, ATP6V0C, ATP6V0D1, ATP6V0E1, ATP6V0E2, ATP6V1B2, ATP6V1F, ATP8A1, ATRX, BACH1, BACH2, BASP1, BBX, BCAS2, BCL11B, BCL2A1, BCL3, BCL6, BEST1, BID, BIN1, BIN2, BIRC3, BLVRA, BLVRB, BNIP3L, BRD2, BRI3, BST1, BST2, BTG1, BTN3A1, BTN3A2, BUB3, C12orf57, C12orf75, C19orf38, C1orf162, C1orf21, C5AR1, C9orf72, C9orf78, CALHM6, CALM1, CALM3, CALR, CAMK4, CAMKK2, CAPG, CARD16, CARS2, CASP1, CASP4, CASP8, CBLB, CCDC88A, CCDC88C, CCDC91, CCL3, CCL3L1, CCL4, CCL5, CCND3, CCNG1, CCNH, CCNY, CCR1, CCR7, CCSER2, CCT7, CD14, CD163, CD1D, CD2, CD247, CD27, CD28, CD300C, CD300E, CD300LF, CD302, CD320, CD33, CD36, CD3D, CD3E, CD3G, CD4, CD44, CD47, CD5, CD52, CD6, CD68, CD69, CD7, CD74, CD79B, CD83, CD86, CD8A, CD8B, CD93, CD96, CD99, CDA, CDC25B, CDC42EP3, CDC42SE1, CDC42SE2, CDK17, CDKN1A, CDKN1B, CEBPB, CEBPD, CEMIP2, CENPC, CEP78, CFD, CFP, CHCHD10, CHD2, CHMP2A, CHP1, CHST12, CHST15, CIAO2A, CIMAP1B, CIRBP, CKAP4, CKLF, CLEC12A, CLEC2D, CLEC4A, CLEC4E, CLEC7A, CLIC1, CLIC3, CLTA, CMC1, CMTM7, CNIH1, CNIH4, CNN2, CNOT6L, CNPY3, CNST, COMT, COTL1, COX17, COX4I1, COX5A, COX5B, COX6B1, COX7A2, COX7B, COX8A, CPPED1, CPVL, CREB5, CREG1, CREM, CRTAP, CRY1, CSF2RA, CSF3R, CSNK2B, CST3, CST7, CSTA, CSTB, CTNNA1, CTSB, CTSD, CTSH, CTSS, CTSW, CTSZ, CXCL16, CXCL8, CXCR4, CYBB, CYFIP2, CYP1B1, CYP27A1, CYRIA, CYTH1, CYTIP, DDIT4, DDT, DDX21, DDX24, DDX3X, DDX5, DDX50, DDX6, DEF6, DENND10, DENND1C, DENND2D, DGKA, DHRS4, DIP2A, DMXL2, DNAJB1, DOCK10, DOK3, DPYSL2, DSTN, DUSP1, DUSP2, DUSP6, EEF1A1, EEF1B2, EEF1G, EEF2, EIF2AK1, EIF3D, EIF3K, EIF4A2, EIF4B, EIF4E2, EIF4EBP1, EIF5A, ELOB, EMILIN2, EML4, EMP3, ENTPD1, ENY2, EPB41, EPC1, ERAP2, ESYT1, ETS1, EVI2A, EVI2B, EVL, EWSR1, EZR, F13A1, FAM107B, FAM120A, FBL, FBXL5, FCER1G, FCGR1A, FCGR2A, FCGR3A, FCGRT, FCMR, FCN1, FCRL6, FGFBP2, FGL2, FGR, FKBP11, FKBP1A, FLNA, FLT3LG, FMNL1, FOLR3, FOS, FOSB, FOXP1, FPR1, FTH1, FTL, FUS, FYN, G0S2, G3BP1, G3BP2, GAB2, GABARAP, GAPDH, GAS7, GASK1B, GATA3, GBP5, GCA, GCC2, GDI2, GIMAP7, GK, GLG1, GLIPR1, GLIPR2, GLRX, GLUL, GM2A, GMFG, GNAI2, GNAQ, GNB2, GNB4, GNG10, GNG2, GNG5, GNLY, GNS, GPCPD1, GPR174, GPRIN3, GPX4, GRAP2, GRINA, GRK2, GRN, GSTO1, GSTP1, GYPC, GZMA, GZMB, GZMH, GZMK, GZMM, H2AC19, H2AC6, H2AZ1, H3-3A, H4C3, HACD4, HBEGF, HCK, HCST, HDAC9, HEBP1, HERPUD2, HEXB, HIF1A, HIGD2A, HK3, HLA-A, HLA-B, HLA-C, HLA-DMA, HLA-DMB, HLA-DPA1, HLA-DQB1, HLA-DRA, HLA-DRB1, HLA-DRB5, HLA-E, HLA-F, HMGN1, HMOX1, HMOX2, HNMT, HNRNPA0, HNRNPA1, HNRNPA2B1, HOOK2, HOPX, HPSE, HRH2, HSBP1, HSD17B11, HSH2D, HSP90AA1, HSP90AB1, HSPA1A, HSPA8, HSPB1, ICAM1, IDH2, IER3, IER5, IFI30, IFI6, IFITM1, IFITM3, IFNGR2, IGSF6, IKZF1, IKZF3, IL13RA1, IL16, IL17RA, IL1B, IL1RN, IL2RB, IL2RG, IL32, IL7R, INPP4B, IQGAP1, IRAK3, IRF2BP2, IRS2, ISG20, ITGA4, ITGAL, ITGAX, ITGB1, ITGB7, ITK, ITM2A, ITM2B, JAK1, JAK3, JAML, JPT1, JUN, JUND, KCNA3, KCNE3, KCTD12, KDM6B, KIAA0930, KIF2A, KLF10, KLF12, KLF2, KLF3, KLF4, KLF6, KLHDC2, KLRB1, KLRC3, KLRD1, KLRF1, KLRG1, KMT2E, KPNB1, KYNU, LAIR2, LAMP2, LAMTOR1, LAMTOR2, LAMTOR4, LAP3, LAPTM4A, LAT, LBH, LCK, LDHB, LDLRAP1, LEF1, LEPROTL1, LGALS1, LGALS2, LGALS3, LGALS9, LILRA1, LILRA2, LILRA5, LILRA6, LILRB2, LILRB3, LIMD2, LIME1, LIMS1, LITAF, LRBA, LRMDA, LRP1, LRP10, LRRC25, LRRFIP1, LRRK2, LSM6, LST1, LTA4H, LTB, LTBR, LY86, LY9, LY96, LYAR, LYN, LYST, LYZ, MACF1, MACROH2A1, MAFB, MAGED2, MAL, MAP3K1, MAP3K2, MAP3K3, MAP4K1, MAPRE2, MARCHF1, MARCKS, MAT2B, MATK, MAX, MBD2, MBNL1, MBOAT7, MBP, MCEMP1, MCL1, MCTP1, MCTP2, MEAF6, MED10, MED15, MEF2C, MEGF9, METTL9, MGAT1, MGAT4A, MGST1, MGST2, MGST3, MICOS10, MID1IP1, MIDN, MIF, MLLT3, MLLT6, MNDA, MPEG1, MPHOSPH8, MRFAP1L1, MRPL10, MS4A6A, MS4A7, MSRB1, MT-ATP8, MT-CO2, MT-ND1, MT-ND2, MT-ND4, MT-ND4L, MT2A, MTARC1, MTFP1, MTMR11, MXD1, MYADM, MYH9, MYL12A, MYL6, MYOM2, MZT2A, NAAA, NADK, NAGA, NAIP, NAMPT, NAP1L4, NCF1, NCF2, NCF4, NCOR1, NCOR2, NCR3, NDFIP1, NDUFA1, NDUFA3, NDUFB1, NDUFB5, NELL2, NFAM1, NFATC2, NFATC3, NFKBIA, NFKBIZ, NHERF1, NICOL1, NINJ1, NKG7, NLRC3, NLRP3, NOP10, NOP53, NOP58, NOSIP, NOTCH2, NPC2, NPL, NPM1, NQO2, NR3C1, NR4A1, NR4A2, NRG1, NRGN, NSD3, NT5C3A, NUCB2, NUCKS1, NUCLEOLIN, NUMB, NUP214, OAZ1, OAZ2, OCIAD2, ODF2L, OFD1, OGA, OGFRL1, OGT, OPTN, ORMDL3, OSCAR, OSM, OXNAD1, P2RY8, PAK1, PARP1, PARP8, PAXX, PBXIP1, PCBP1, PCED1B, PCSK7, PDCD4, PDE3B, PDE4D, PDIA3, PEBP1, PECAM1, PFKFB3, PGAM1, PGD, PGLS, PGRMC1, PHACTR1, PHF1, PICALM, PID1, PIK3IP1, PIK3R1, PILRA, PIM2, PIM3, PITHD1, PITPNC1, PKM, PLAAT4, PLAC8, PLAUR, PLBD1, PLCG1, PLEK, PLEKHA1, PLIN3, PLP2, PLSCR1, PLXDC2, PLXNB2, PNISR, PNN, POLE4, POLR2L, POLR3GL, POMP, POU2F2, PPBP, PPDPF, PPIA, PPIF, PPP1R2, PPP2R5C, PPP3CC, PPT1, PRAM1, PRCP, PRDM1, PRDX2, PRDX3, PRELID1, PRF1, PRKACA, PRKACB, PRKCH, PRKCQ, PRMT2, PRMT2IP, PRPF38B, PRPF8, PRPS1, PRRC2C, PRSS23, PSAP, PSIP1, PSMA4, PSMA6, PSMB1, PSMB3, PSME2, PTAFR, PTEN, PTGER4, PTGS2, PTP4A2, PTPN4, PTPN7, PTPRC, PTPRCAP, PTPRE, PYCARD, PYGL, PYHIN1, QKI, QPCT, RAB11FIP1, RAB20, RAB24, RAB29, RAB31, RAB32, RAB37, RAB3D, RAB5IF, RABGAP1L, RAC1, RAC2, RAD21, RALGAPA1, RALY, RAP1B, RASA2, RASA3, RASAL3, RASGRP1, RASGRP2, RASGRP4, RASSF1, RASSF2, RASSF4, RBBP7, RBIS, RBL2, RBM47, RBMX, RBP7, RCAN3, RCC1, RCN2, REEP5, RELT, RESF1, RETN, RFTN1, RGS1, RGS18, RGS19, RGS2, RHOA, RHOB, RHOC, RHOF, RHOG, RHOH, RHOQ, RILPL2, RIPOR2, RNASE2, RNASE6, RNASEK, RNASET2, RNF11, RNF115, RNF125, RNF126, RNF130, RNF141, RNF144B, RNF167, RNF19A, RNF19B, RNF213, RNF7, RNH1, RNPS1, ROMO1, RORA, RPL10, RPL10A, RPL12, RPL13, RPL13A, RPL14, RPL17, RPL18, RPL18A, RPL19, RPL21, RPL23A, RPL26, RPL27, RPL27A, RPL29, RPL3, RPL30, RPL32, RPL35, RPL36, RPL37, RPL37A, RPL38, RPL4, RPL41, RPL9, RPLP0, RPS12, RPS14, RPS15, RPS15A, RPS16, RPS18, RPS19, RPS2, RPS20, RPS21, RPS23, RPS25, RPS27, RPS27A, RPS28, RPS29, RPS3, RPS3A, RPS4X, RPS5, RPS6, RPS9, RPSA, RSBN1, RSF1, RSRP1, RSU1, RTN3, RTN4, RUNX3, RXRA, S100A10, S100A11, S100A12, S100A4, S100A6, S100A8, S100A9, S1PR1, S1PR5, SAMD3, SAMHD1, SARAF, SAT1, SAT2, SATB1, SBDS, SCML4, SCPEP1, SDCBP, SEC11A, SEC61B, SEC61G, SELPLG, SEPTIN1, SEPTIN6, SEPTIN7, SEPTIN9, SERF2, SERP1, SERPINA1, SERPINB1, SF1, SF3A1, SF3A2, SF3B1, SF3B2, SFXN1, SGK1, SH2D1A, SH2D2A, SH3BGRL, SH3BGRL3, SH3BP2, SH3YL1, SHFL, SHISA5, SHTN1, SIGIRR, SIRPA, SIRPB1, SKAP1, SKAP2, SLA2, SLC11A1, SLC25A37, SLC25A38, SLC25A5, SLC2A3, SLC31A2, SLC38A1, SLC43A2, SLC44A2, SLC7A7, SLC8A1, SLFN5, SMARCE1, SMCHD1, SMCO4, SNRNP200, SNRPA1, SNRPB, SNRPN, SNX10, SNX3, SOCS3, SOD1, SOD2, SOX4, SP100, SP140, SPG21, SPI1, SPN, SPOCK2, SPON2, SPSB3, SPTAN1, SPTBN1, SQOR, SRA1, SRGN, SRPRA, SRSF10, SRSF11, SRSF7, SRSF8, ST3GAL1, STAT4, STK17A, STK38, STK4, STMN1, STMP1, STOM, STX11, STXBP2, SULF2, SULT1A1, SUMF2, SUN2, SUPT4H1, SVIP, SYK, SYNE1, SYNE2, SYNGR2, SYNRG, SYTL1, SYTL3, TAF15, TAF7, TALDO1, TAPBP, TBC1D10C, TBXAS1, TC2N, TCF7, TECR, TENT5C, TERF2IP, TESC, TESPA1, TFDP2, TFEC, TGFBI, TGFBR3, THBS1, THEM4, THEMIS, THEMIS2, TIMM8B, TIMP1, TIMP2, TKT, TLE5, TLR2, TLR4, TM9SF2, TMBIM1, TMBIM4, TMC6, TMC8, TMEM109, TMEM14C, TMEM167A, TMEM170B, TMEM176A, TMEM176B, TMEM179B, TMEM205, TMEM219, TMEM243, TMSB10, TMUB1, TNF, TNFAIP2, TNFAIP3, TNFAIP8, TNFRSF1B, TNFSF10, TNFSF13, TNFSF13B, TNIK, TNRC6B, TOB1, TOM1, TOMM7, TPD52, TPI1, TPM4, TPP1, TPR, TPST2, TRABD2A, TRAF3IP3, TRAPPC5, TRAT1, TREM1, TRIB1, TRIOBP, TRMT1, TSC22D3, TSC22D4, TSEN54, TSPO, TSPYL2, TSR2, TSTD1, TTC3, TTC38, TUBA1A, TUBA4A, TUT4, TXK, TXN, TXNDC17, TXNIP, TYMP, TYROBP, UBAC2, UBC, UBE2D1, UBE2R2, UBL5, UBXN1, UBXN11, UCP2, UQCR10, UQCR11, UQCRQ, USP11, USP36, UTRN, VAMP2, VAMP3, VAMP8, VCAN, VCL, VIM, VMA21, VMP1, VNN2, VPS51, VSIR, WARS1, WDR1, WDR83OS, WIPF1, XRCC6, YBX3, YWHAQ, YWHAZ, ZAP70, ZBED11, ZBP1, ZBTB1, ZBTB20, ZBTB38, ZC3HAV1, ZCCHC7, ZDHHC1, ZEB2, ZFAND5, ZFP36, ZFP36L1, ZFP36L2, ZNF106, ZNF107, ZNF22, ZNF331, ZNF385A, ZNF428, ZRANB2
